Paper: PMC7251751
Gene lists read by software from the paper's tables and supplementary files (Rummagene). Names were converted to human gene symbols, whatever the organism studied; row order is not kept.

Column: 13229_2020_Article_346.nxml--Symbol
Caption: the 80 genes (GFAP and KCNQ3) had altered expression in individuals with ASD (Table **2**)  Detailed information of 7 genes identified from our human amygdala snRNA-seq screen and found in the 80 (GFAP, KCNQ3) and 271 (all 7) amygdala gene listsGFAPKCNQ3PHF21ARANBP17ELP4CNKSR2NAV2
Genes (7): KCNQ3, GFAP, RANBP17, PHF21A, NAV2, ELP4, CNKSR2

Column: 13229_2020_346_MOESM3_ESM.docx-0-Gene
Caption: A number of studies over recent years by us and others [25–**3**]  Additional file 3. Expression of 10 select genes
Genes (10): KCNQ3, MYT1L, ACHE, ALDH5A1, GFAP, RELN, PTEN, GRIN2B, GRIN1, NRXN1

Column: 13229_2020_346_MOESM4_ESM.xls-C_10-gene_IDs
Caption: ASD compared to control in each amygdala cell type was performed as described previously [3**4**]  Additional file 4. DEG human autism amygdala
Genes (102): LIMCH1, HSPA4L, KANSL1L, PDE1A, HIBCH, SGSM1, GRIP1, AKAP13, ANKRD36, CAMK2A, TMEM59L, RASGRF1, MARCHF3, CA11, FKBP5, NFAT5, PUM3, MLLT3, RAPGEF2, PCGF5, MIPOL1, PKNOX2, FXR1, HMGB1, BBX, LPP, FHIT, ZNF536, TTC8, LTBP1, KCNT2, PDZRN4, GABRD, CCK, CNKSR2, RBM3, RAD51B, KCNQ3, GOLT1B, TMEM117, ATM, GRID2, XPO1, PHF21A, TRIM69, TENM1, GOLGA8B, BACE2, MAGI3, CCDC171, RANBP17, TBC1D5, SUGP2, CFAP54, BBS9, ATP6V0B, PDE4B, HNRNPDL, DCDC1, ZNF638, GPC1, MTUS2, PABPC1, ALCAM, RAB3C, MAP2K1, ZNF365, GOLGA8A, FAM3C, PCDH11Y, FER, LINGO2, EIF2AK2, DPYD, SLC2A13, ILDR2, EFNA5, VAT1L, KHDRBS2, FAM117B, LRRIQ1, PDE3B, EXOC6B, MBNL1, PIK3CA, DGKB, RGS7, CAMK2D, SPART, ELP4, USP47, CIRBP, STPG2, TMEM232, LRBA, SLC8A1, HSPH1, PKP4, RPLP2, ARHGAP20, AKAP6, CPEB3

Column: 13229_2020_346_MOESM4_ESM.xls-C_10-gene_names
Caption: ASD compared to control in each amygdala cell type was performed as described previously [3**4**]  Additional file 4. DEG human autism amygdala
Genes (103): ALCAM, RASGRF1, CIRBP, HIBCH, KCNT2, SLC2A13, NFAT5, PUM3, PDZRN4, GRIP1, ATP6V0B, LTBP1, CAMK2D, TMEM117, PKP4, MLLT3, TTC8, TBC1D5, KHDRBS2, TMEM59L, FER, GOLT1B, KLHL23, PDE3B, SUGP2, LRBA, EIF2AK2, STPG2, ILDR2, EFNA5, DGKB, PDE4B, HSPH1, GOLGA8B, PHF21A, BBS9, BBX, MAP2K1, SPART, GABRD, MTUS2, MBNL1, KANSL1L, MIPOL1, DPYD, ZNF536, RPLP2, LRRIQ1, HNRNPDL, PCGF5, USP47, FKBP5, CNKSR2, FAM3C, XPO1, RAB3C, GRID2, LPP, RAD51B, KCNQ3, HSPA4L, HMGB1, CAMK2A, TENM1, PIK3CA, FXR1, FAM117B, ELP4, MARCHF3, SLC8A1, CCDC171, PABPC1, LINGO2, VAT1L, SGSM1, PCDH11Y, FHIT, RAPGEF2, RBM3, PKNOX2, PDE1A, LIMCH1, TRIM69, CA11, BACE2, ANKRD36, DCDC1, ZNF638, TMEM232, CPEB3, CCK, RGS7, ATM, AKAP13, EXOC6B, ZNF365, AKAP6, GPC1, ARHGAP20, MAGI3, CFAP54, GOLGA8A, RANBP17

Column: 13229_2020_346_MOESM4_ESM.xls-C_12-gene_IDs; 13229_2020_346_MOESM4_ESM.xls-C_12-gene_names
Caption: ASD compared to control in each amygdala cell type was performed as described previously [3**4**]  Additional file 4. DEG human autism amygdala
Genes (11): NR2F2, STK32C, TUBA1A, GGH, PDE2A, MDH2, IDI1, LONRF2, GAP43, PCP4, ENC1

Column: 13229_2020_346_MOESM4_ESM.xls-C_13-gene_IDs; 13229_2020_346_MOESM4_ESM.xls-C_13-gene_names
Caption: ASD compared to control in each amygdala cell type was performed as described previously [3**4**]  Additional file 4. DEG human autism amygdala
Genes (11): DAAM2, DNM3, GFAP, NAV2, HES1, DCLK2, PLP1, CCND3, DPP6, TNR, MMD2

Column: 13229_2020_346_MOESM4_ESM.xls-C_2-gene_IDs; 13229_2020_346_MOESM4_ESM.xls-C_2-gene_names
Caption: ASD compared to control in each amygdala cell type was performed as described previously [3**4**]  Additional file 4. DEG human autism amygdala
Genes (27): ATP6V1D, EIF1B, TMSB4X, GNB1, GRM5, TOMM70, RASGEF1B, MARCHF1, ATP6V1E1, CCK, LRP1B, RSRC2, SLC26A3, EIF2B3, ASIC2, ZNF804A, PCDH7, ARPP19, TMTC2, GDI2, PDXDC1, SAP18, CCSER1, PGAM1, ADGRL2, H3-3B, CSMD3

Column: 13229_2020_346_MOESM4_ESM.xls-Combined-V1
Caption: ASD compared to control in each amygdala cell type was performed as described previously [3**4**]  Additional file 4. DEG human autism amygdala
Genes (160): GABRD, GNB1, MMD2, ALCAM, SLC2A13, MBNL1, SLC8A1, CA11, FXR1, RAD51B, LONRF2, MARCHF3, MAP2K1, ZNF536, PATJ, CCK, ASIC2, ATM, HSPA1A, LINGO2, GFAP, ATP6V1D, PLP1, SLC38A2, GOLGA8A, TMTC2, PIK3CA, CCDC171, TNR, GOLT1B, DAAM2, PDE1A, TMSB4X, DPP6, CFAP54, GOLGA8B, PDE4B, FKBP5, BBX, HNRNPDL, DNAJB1, RGS7, STK32C, LTBP1, ZNF365, CPEB3, DGKB, SPART, RASGRF1, TUBA1A, PCGF5, STPG2, GRID2, MLLT3, MTUS2, KANSL1L, ARPP19, SGK1, ADGRL2, LINC02798, DNM3, MAGI3, RASGEF1B, RAB3C, PHF21A, EXOC6B, USP47, PKNOX2, PCDH7, DPYD, SLC26A3, LRP1B, ANKRD36, TRIM69, GPC1, GRIP1, NFAT5, TBC1D5, MIPOL1, ATP6V0B, TMEM117, GAP43, EIF1B, ZNF804A, CNKSR2, ENC1, ZNF638, FAM3C, AKAP13, TMEM232, HIBCH, HMGB1, FHIT, EIF2AK2, PPP2R2B, MDH2, CAMK2A, PUM3, PDXDC1, VAT1L, LAMA2, FER, RPLP2, CCND3, KCNQ3, GPC5, TUBA1B, CSMD3, CIRBP, PABPC1, ILDR2, HES1, SGSM1, PDE3B, FAM117B, TENM1, PCP4, LPP, RANBP17, TMEM59L, LIMCH1, RBM3, KCNT2, AKAP6, PGAM1, LRBA, H3-3B, PKP4, KHDRBS2, TOMM70, GDI2, SUGP2, CAMK2D, BBS9, ELP4, RSRC2, EIF2B3, PDE2A, EFNA5, SAP18, IDI1, ARHGAP20, DCDC1, PCDH11Y, HSPA4L, RAPGEF2, GGH, XPO1, GRM5, HSPH1, BACE2, PDZRN4, NR2F2, NAV2, DCLK2, MARCHF1, TTC8, ATP6V1E1, LRRIQ1, CCSER1

Column: 13229_2020_346_MOESM4_ESM.xls-Combined-V2
Caption: ASD compared to control in each amygdala cell type was performed as described previously [3**4**]  Additional file 4. DEG human autism amygdala
Genes (160): GRID2, MTUS2, ZNF638, STPG2, CFAP54, ZNF365, SUGP2, PABPC1, ALCAM, GFAP, TENM1, NFAT5, GABRD, PDXDC1, IDI1, LPP, PKP4, HSPA1A, PDZRN4, CCSER1, LRP1B, ASIC2, SLC2A13, DAAM2, HSPA4L, ENC1, MLLT3, GAP43, FER, SGSM1, ANKRD36, AKAP6, CAMK2D, RGS7, PDE2A, TMEM232, TBC1D5, GGH, PDE4B, CSMD3, KLHL23, DCLK2, FAM3C, TRIM69, DNAJB1, CCDC171, EXOC6B, ADGRL2, LINGO2, ZNF804A, PDE1A, PGAM1, PUM3, NAV2, SPART, CA11, SLC38A2, ARPP19, MDH2, GOLGA8B, PKNOX2, PCDH11Y, FAM117B, EIF1B, TUBA1B, LAMA2, RAB3C, GOLGA8A, BACE2, BBS9, KCNQ3, PCP4, ILDR2, CAMK2A, FKBP5, PIK3CA, CPEB3, SAP18, FHIT, MAP2K1, VAT1L, LTBP1, NR2F2, RASGEF1B, CCND3, FXR1, ATP6V1D, TOMM70, TMTC2, GPC5, AKAP13, CIRBP, BBX, RBM3, DPYD, KCNT2, KANSL1L, TTC8, MARCHF1, GRM5, TMEM59L, RSRC2, GPC1, H3-3B, PLP1, HMGB1, CCK, ARHGAP20, HSPH1, EFNA5, PPP2R2B, ATM, HNRNPDL, MIPOL1, ATP6V0B, LRBA, USP47, TMEM117, MAGI3, LONRF2, EIF2AK2, PDE3B, GRIP1, PCGF5, HIBCH, RAPGEF2, RANBP17, RASGRF1, MARCHF3, MBNL1, DPP6, LRRIQ1, SLC8A1, RPLP2, MMD2, TNR, EIF2B3, HES1, CNKSR2, SLC26A3, TUBA1A, DCDC1, RAD51B, SGK1, GDI2, XPO1, ELP4, ZNF536, GOLT1B, DNM3, KHDRBS2, PHF21A, PATJ, TMSB4X, ATP6V1E1, DGKB, LIMCH1, STK32C, PCDH7, GNB1

Column: 13229_2020_346_MOESM1_ESM.xlsx-All_Genes-LEGEND
Caption: this compiled list of 323 ASD-linked genes during human brain development (see Additional File **1**)  Additional file 1. List of genes
Genes (269): CHD8, CUL7, PER2, ALG6, SNX14, CNR1, DISC1, CCT4, KDM6A, ELP4, UBN2, TCF7L2, PLCB1, DAPP1, RELN, RBFOX1, CIBAR2, NCKAP1, SLC9A6, DMPK, GRIN2B, SETBP1, UPF3B, PRICKLE1, STAG1, KCNQ3, PIK3R2, HDLBP, SRPRA, P4HA2, INTS6, PHF2, NRXN3, CHRNA7, C12orf57, PCCB, WWOX, MECP2, LZTR1, DMD, NFIX, SCN2A, PAX6, MBD5, VIL1, PACS1, CAPRIN1, VPS13B, OPHN1, PTCHD1, KIRREL3, PSMD12, USP15, MED13, RAI1, MYT1L, GRIN1, TBL1XR1, CELF4, KATNAL2, STXBP5, RIMS1, KMT2E, ZC3H4, PRKCB, TAF6, CTTNBP2, CDKL5, LAMB1, DDX3X, STXBP1, TSC1, CIC, CTCF, GRIP1, CACNA2D3, BCL11A, ARX, FMR1, SHANK2, SGSH, TMLHE, HOXA1, CHD7, PRKN, SOX5, ASXL3, ITGB3, ATP1A3, SETD5, EFR3A, PREX1, FBN1, SPARCL1, CIB2, NLGN4X, SLC7A3, ARID1B, UBE3C, USP7, GRIK2, ADCY3, EP400, NACC1, SMARCC2, UBE3A, CNOT3, LMX1B, TRIO, CTNND2, KAT2B, DIP2C, TCF4, GIGYF2, MBOAT7, PHF3, TERF2, ADA, PCCA, DEAF1, MED13L, MET, MFRP, ANXA1, ATP10A, NR3C2, PLXNB1, ILF2, PTK7, NLGN3, TBR1, ACHE, SLC6A3, FOXP2, ETFB, DIP2A, ELAVL3, AHDC1, SLC12A5, DYRK1A, GATM, CHKB, PTEN, EMSY, SCN9A, PPM1D, AVPR1A, KMT2A, DYNC1H1, UBR5, PHRF1, SLC38A10, ATP2B2, GRIK5, MYO5A, BCKDK, KCNJ10, USP45, AMPD1, AMT, GABRB3, DPP10, DENR, P2RX5, GNAI1, EHMT1, NRXN1, GIGYF1, ANKRD11, AUTS2, TNRC6B, NSD1, ADSL, SMARCA2, AKAP9, SLC35B1, CACNA1C, NEXMIF, MTOR, DHCR7, CACNA1H, TRIP12, CUL3, YY1, KDM5B, SATB1, CNTNAP2, SCN1A, CNTNAP4, NUAK1, BRAF, NINL, HEPACAM, SYNGAP1, ZBTB20, DSCAM, SHOX, KMT5B, CUX1, CC2D1A, FOXP1, KDM5C, HERC2, PAX5, SBF1, KCNQ2, ASH1L, SRSF11, SLC7A5, TSC2, KIAA1586, CNKSR2, CNTN5, RAB2A, PARD3B, HDAC4, CHD2, SHANK1, PRICKLE2, MYO9B, ANK2, TCF20, SLC6A1, SEMA5A, CGNL1, WDFY3, NF1, CNTN6, CACNB2, ADNP, AGAP2, ASTN2, NIPBL, NCOA1, ZMYND11, CNTN4, CACNA1E, OCRL, DNMT3A, TAF1, GPC4, HCN1, TRPM1, KDM6B, SLC1A2, HIVEP3, POGZ, KAT6A, CDC42BPB, MAGEL2, GPHN, WAC, NAV2, NAA15, IRF2BPL, SPAST, AHI1, SRCAP, MACROD2, CLASP1, CACNA1D, PLXNA4, RANBP17, APH1A, HMGN1, CTNNB1, PRKD1, SETD2, ZMYND8

Column: 13229_2020_346_MOESM1_ESM.xlsx-Expressed_in_Human_Amygdala-AP2S1
Caption: this compiled list of 323 ASD-linked genes during human brain development (see Additional File **1**)  Additional file 1. List of genes
Genes (236): SETD2, AMT, CACNA1H, DHCR7, AVPR1A, NLGN4X, CDC42BPB, SHANK2, RIMS1, PAX6, MECP2, CUL3, PRKN, MBD5, PHF2, SLC7A5, MTOR, PCCB, DIP2C, PLCB1, AKAP9, KCNQ3, PIK3R2, USP45, SEMA5A, TAF1, C12orf57, NAA15, TERF2, SCN9A, CLASP1, FOXP1, DMD, ACHE, STXBP1, GRIN1, PHF3, SRPRA, LAMB1, HIVEP3, GPC4, POGZ, MYO5A, STAG1, KCNQ2, SLC38A10, ATP1A3, ARX, CIB2, UPF3B, CTNNB1, AUTS2, KDM5C, ETFB, GABRB3, SLC12A5, BRAF, DEAF1, TBL1XR1, SPARCL1, PRKD1, SETBP1, NF1, NRXN3, ZC3H4, APH1A, DIP2A, NACC1, AHI1, RANBP17, CACNA1C, CC2D1A, GRIK5, MYT1L, SATB1, VPS13B, AGAP2, CACNA1D, ASTN2, CNTN4, NR3C2, PTCHD1, TNRC6B, HEPACAM, CNR1, GIGYF1, TSC1, SLC7A3, GIGYF2, GNAI1, CNTN5, CTNND2, NFIX, KDM6A, HDAC4, SCN2A, GATM, KDM6B, NUAK1, SLC1A2, CNKSR2, SLC6A3, CACNB2, CAPRIN1, SLC35B1, TAF6, SYNGAP1, CHD2, HDLBP, SPAST, HCN1, STXBP5, WDFY3, ELP4, TCF7L2, ELAVL3, ADCY3, TSC2, KIAA1586, UBR5, DYNC1H1, PTK7, EMSY, CNTNAP4, PER2, NCKAP1, SLC6A1, CNTN6, ZBTB20, TRIP12, NSD1, MYO9B, HERC2, PACS1, INTS6, RELN, NAV2, ASH1L, DENR, RAI1, CTTNBP2, PRKCB, ANXA1, GRIN2B, GPHN, UBE3C, YY1, P4HA2, ADNP, ILF2, CACNA2D3, PSMD12, GRIK2, UBE3A, SMARCC2, CUL7, PTEN, CGNL1, OCRL, SOX5, PLXNA4, CTCF, ADA, DNMT3A, SRCAP, RAB2A, ATP2B2, ATP10A, BCL11A, DMPK, TMLHE, EP400, P2RX5, USP7, SETD5, LZTR1, SNX14, NRXN1, SHANK1, PRICKLE1, CHRNA7, KIRREL3, ARID1B, NINL, SLC9A6, BCKDK, ZMYND8, AHDC1, MET, DYRK1A, TCF4, PARD3B, KCNJ10, ADSL, WAC, CNOT3, SRSF11, EHMT1, CDKL5, MED13L, USP15, CNTNAP2, ANKRD11, KAT2B, CUX1, NLGN3, SMARCA2, SGSH, PREX1, PRICKLE2, MED13, KDM5B, MBOAT7, TBR1, PPM1D, OPHN1, DSCAM, TCF20, SBF1, ZMYND11, CCT4, ANK2, WWOX, RBFOX1, NCOA1, FMR1, DDX3X, PCCA, CIC, TRIO, DPP10, SCN1A, NIPBL, PLXNB1, FOXP2, CACNA1E

Column: 13229_2020_346_MOESM1_ESM.xlsx-Expressed_in_Mouse_Amygdala-CREBBP
Caption: this compiled list of 323 ASD-linked genes during human brain development (see Additional File **1**)  Additional file 1. List of genes
Genes (71): SLC6A1, SATB1, SCN1A, CTTNBP2, CHRNA7, CNTN6, KCNQ3, TSC2, CTNNB1, NR3C2, CACNA1H, SLC1A2, GABRB3, GRIK2, ACHE, APH1A, DEAF1, RAI1, GRIK5, PER2, FMR1, UBE3A, SPAST, KDM5B, CUX1, ASTN2, DNMT3A, PAX6, CACNA2D3, PLXNB1, PTEN, NFIX, ZBTB20, TCF4, LAMB1, MYT1L, AHI1, RELN, PLXNA4, SOX5, ARX, TAF6, TSC1, GRIN2B, CNR1, BCL11A, DSCAM, HDAC4, HIVEP3, FOXP1, CNTNAP4, NCKAP1, PRKCB, ADNP, FOXP2, LZTR1, MTOR, TCF7L2, NRXN1, TBR1, TCF20, SEMA5A, AVPR1A, GRIN1, PRKN, CIC, HCN1, NSD1, PTK7, SLC6A3, NF1

Column: 13229_2020_346_MOESM5_ESM.xlsx-80_genes_overlap-C4
Caption: at least 10% gene expression level difference between ASD and control and FDR < 0.0**5**  Additional file 5. Overlap between the 271 amygdala candidate ASD genes and markers of human amygdala cell types
Genes (5): SCN1A, MYT1L, SLC6A1, GRIK2, GABRB2

Column: 13229_2020_346_MOESM5_ESM.xlsx-80_genes_overlap-C6
Genes (6): GRIN1, GRIA2, GABRB3, GRIN2B, GABRB2, PRKCB

Column: 13229_2020_346_MOESM5_ESM.xlsx-80_genes_overlap-C7
Genes (14): NRXN1, GRIN2B, GABRB3, GABRB2, KCNQ3, ASTN2, FOXP1, BCL11A, SLC1A2, HIVEP3, DSCAM, FOXP2, MYT1L, PRKCB

Column: 13229_2020_346_MOESM5_ESM.xlsx-80_genes_overlap-C8
Genes (8): ASTN2, SOX5, RORB, ZBTB20, SLC1A2, TCF7L2, NRXN1, PRODH

Column: 13229_2020_346_MOESM5_ESM.xlsx-80_genes_overlap-C13
Genes (9): TCF7L2, SOX5, ZBTB20, PRKN, SLC1A2, ASTN2, RORB, NRXN1, GFAP

Column: 13229_2020_346_MOESM5_ESM.xlsx-80_genes_overlap-C14
Genes (9): ZBTB20, NRXN1, GRIK2, SCN1A, SOX5, DSCAM, CTTNBP2, SEMA5A, ASTN2

Column: 13229_2020_346_MOESM5_ESM.xlsx-80_genes_overlap-80_genes; 13229_2020_346_MOESM5_ESM.xlsx-271_genes_overlap-Unnamed_17; 13229_2020_346_MOESM5_ESM.xlsx-cluster_enrichment-cluster; 13229_2020_346_MOESM5_ESM.xlsx-cluster_enrichment-cluster_1; 13229_2020_346_MOESM5_ESM.xlsx-cluster_enrichment-cluster_2; and 1 more
Genes (10): C4A, C6, C9, C3, C5, SUPT20H, C2, C12orf57, C7, PLAC8

Column: 13229_2020_346_MOESM5_ESM.xlsx-271_genes_overlap-Unnamed_1
Genes (12): MYT1L, GRIK2, RBFOX1, CNTN5, AUTS2, ZBTB20, SETBP1, NRXN1, LRRC4C, RIMS1, C2, SHANK2

Column: 13229_2020_346_MOESM5_ESM.xlsx-271_genes_overlap-Unnamed_2
Genes (9): DIP2C, C3, DMD, KIRREL3, AUTS2, NRXN3, WWOX, ZBTB20, POGZ

Column: 13229_2020_346_MOESM5_ESM.xlsx-271_genes_overlap-Unnamed_3
Genes (11): GRIK2, GABRB2, SCN1A, PLCB1, NRXN3, SLC6A1, MYT1L, C4A, RIMS1, RBFOX1, CNTN5

Column: 13229_2020_346_MOESM5_ESM.xlsx-271_genes_overlap-Unnamed_4
Genes (5): C5, SCN2A, DYNC1H1, DPYSL2, ATP1A3

Column: 13229_2020_346_MOESM5_ESM.xlsx-271_genes_overlap-Unnamed_5
Genes (15): ATP2B2, SLC9A6, SLC12A5, GABRB3, SCN2A, GABRB2, C6, ATP1A3, CNKSR2, DPYSL2, GRIA2, GRIN1, PRKCB, STXBP1, GRIN2B

Column: 13229_2020_346_MOESM5_ESM.xlsx-271_genes_overlap-Unnamed_6
Genes (26): PRICKLE1, CTNND2, GABRB3, KCNMA1, SETBP1, DSCAM, NRXN3, KCNQ3, SHANK2, PRKCB, ASTN2, BCL11A, SLC1A2, GABRB2, FOXP1, PRKD1, C7, DPP10, PRICKLE2, MYT1L, RIMS1, NRXN1, RBFOX1, HIVEP3, FOXP2, GRIN2B

Column: 13229_2020_346_MOESM5_ESM.xlsx-271_genes_overlap-Unnamed_7
Genes (17): PRODH, NRXN1, SPARCL1, CTNND2, HEPACAM, DPP10, SOX5, ZBTB20, TCF7L2, PARD3B, PRKD1, RORB, CACNB2, OPHN1, SLC1A2, ASTN2, WWOX

Column: 13229_2020_346_MOESM5_ESM.xlsx-271_genes_overlap-Unnamed_8
Genes (12): SHANK2, GRIK2, RIMS1, HCN1, DPP10, MYT1L, CNTN5, DSCAM, CNTN4, C9, RBFOX1, NRXN3

Column: 13229_2020_346_MOESM5_ESM.xlsx-271_genes_overlap-Unnamed_9
Genes (9): C12orf57, KIRREL3, CNTN5, DMD, GABRB3, CNTN4, CNKSR2, RBFOX1, GRIN2B

Column: 13229_2020_346_MOESM5_ESM.xlsx-271_genes_overlap-Unnamed_10
Genes (16): TRIO, STAG1, PREX1, USP15, HIVEP3, ARID1B, VPS13B, SETBP1, FOXP2, ASH1L, CUX1, NIPBL, MED13L, KCNQ3, ANKRD11, PACS1

Column: 13229_2020_346_MOESM5_ESM.xlsx-271_genes_overlap-Unnamed_11
Genes (13): DYNC1H1, RAB2A, GABRB2, DPYSL2, SCN2A, ATP2B2, GRIN1, SLC9A6, STXBP1, ATP1A3, PRKCB, SLC12A5, GRIN2B

Column: 13229_2020_346_MOESM5_ESM.xlsx-271_genes_overlap-Unnamed_12
Genes (18): PRKN, CTNND2, PARD3B, RORB, SOX5, NRXN1, ASTN2, SUPT20H, SPARCL1, GFAP, PRKD1, SLC1A2, WWOX, ZBTB20, TCF7L2, OPHN1, CACNB2, DPP10

Column: 13229_2020_346_MOESM5_ESM.xlsx-271_genes_overlap-Unnamed_13
Genes (16): SCN1A, OPHN1, ASTN2, KAT2B, DSCAM, CTTNBP2, NRXN1, ZBTB20, SEMA5A, GRIK2, PRKD1, NLGN4X, DMD, SOX5, LRRC4C, TRIO

Column: 13229_2020_346_MOESM5_ESM.xlsx-271_genes_overlap-Unnamed_14
Genes (7): FOXP1, CGNL1, PCCA, SLC7A5, ATP10A, PLAC8, TRIO
